Paper: PMC3873899
Source: Rummagene, which extracts columns of genes from supplementary tables. Genes are given as human symbols even where the study used another organism, and not in the table's order.

Column: pone.0071158.s001.xlsx-DREAM7_DrugSensitivity1_RPPA-in_test_set; pone.0071158.s001.xlsx-center_median-in_test_set; pone.0071158.s001.xlsx-correlate_RPPA_v_GI50-Unnamed_0
Caption: scores for submission. Example calculations in Excel, using the RPPA dataset, are available in **Data S1**  Calculations for predictions of drug response in cell lines, based on RPPA data (used for Challenge submission). (XLSX)  Click here for additional data file
Genes (91): CD4, CNST, PCNA, EGFR, PSAT1, PARP1, JUN, EIF4EBP1, ESR1, CCNB1, FN1, ERBB2, STMN1, MAML2, SRC, IGF1R, BRCA2, FGFR2, MTOR, RBM15, BCL2, ELAPOR1, BCL2L11, CDK2, RAB25, PIK3CA, BCL11A, XIAP, MAPK8, PRKAA1, STAT6, MAPT, PECAM1, NCOA3, MLLT10, AR, PML, MYC, CTNNB1, CCND1, IGFBP2, CDK4, KIT, YAP1, GSN, CDH1, FANCE, CDKN1B, MALT1, PRKCA, STAT3, MAPK1, YWHAZ, RPS6KB1, YBX1, HDAC7, CDH2, PTEN, RB1, TET1, YWHAB, TSC2, FGFR1, COMT, KDR, BRCA1, COL6A1, EN1, NOTCH3, FANCA, GATA3, CASP7, ETV6, CDKN1A, SGK1, MAPK14, CCNE1, MYH11, CCNE2, MGMT, BAD, TP53, WWTR1, PDK1, MAP2K1, PTCH1, PGR, TOP2A, RPS6, CAV1, ROPN1
